Gene lists read by software from the paper's tables and supplementary files (Rummagene). Names were converted to human gene symbols, whatever the organism studied; row order is not kept.

Genes (12): AP3B1 CSF3R CXCR4 DNM2 ELANE G6PC3 GFI1 HAX1 IRAK4 SLC37A4 VPS13B WAS
Column: 1750-1172-6-26.nxml--Gene_alias
Caption: of several diseases or syndromes that will be examined in the Classification section, tables **1**  Monogenic congenital neutropenia: Review of the known genes (2010)ELANECSF3RGFI1WASCXCR4HAX1SDBSG6PC3TAZ (G4.5)AP3B1AP1416ORF57SLC37A4VPS13BIRAK4DNM2RMRP

Paper: PMC3127744
